Paper: PMC8198994
Source: Rummagene, which extracts columns of genes from supplementary tables. Genes are given as human symbols even where the study used another organism, and not in the table's order.

Column: cancers-13-02701.nxml--Transcription_Factor
Caption: murine TRIB2 gene promoter region is significantly greater compared to TRIB1 or 3 [4]. **Table 1**  Summary of transcription factors demonstrated to regulate TRIB2E2F1C/EBPα-p30TAL1NOTCH1Smad3Mesi1PITX1FOG-1GATA-1TCFFoxAC/EBPα-p42E2A
Genes (8): TAL1, TCF3, NOTCH1, E2F1, HNF4A, PITX1, GATA1, ZFPM1
